Paper: PMC3031232
Source: Rummagene, which extracts columns of genes from supplementary tables. Genes are given as human symbols even where the study used another organism, and not in the table's order.

Column: 1471-2164-12-22.nxml--Target
Genes (23): NRCAM, CD72, ZNF678, ZMAT3, ANO3, LRRK2, KYNU, WDR72, GSTA3, ATG5, TMEM26, GSTA4, LRIG3, C9orf85, TOGARAM1, SLC16A10, TBX18, RHOBTB1, AKR1B10, ACOX3, ACOT13, BPGM, FOXP2

Column: 1471-2164-12-22.nxml--Target_1
Genes (29): TBX18, FOXP2, RNGTT, CLSTN3, ERCC6L, ZNF277, PEX5, GRK7, GABBR1, WDR72, ATP1B3, GRB14, UBD, ZNF678, KYNU, ZMAT3, ATG5, COBLL1, TOGARAM1, ANO3, SLC16A10, C9orf85, ACOT13, CNR1, LPGAT1, NRCAM, INTS7, CD72, ACOX3
